Paper: PMC12531121
Gene lists read by software from the paper's tables and supplementary files (Rummagene). Names were converted to human gene symbols, whatever the organism studied; row order is not kept.

Column: PATH-267-261-s003.xlsx-Table_S3-COSMIC_genes
Genes (24): BRCA1 CCNE1 CDK6 CDKN2A CEBPA CEP89 ELN ETV4 FOXA1 GRM3 HMGA2 KRAS LSM14A MDM2 MLLT3 NKX2-1 PPFIBP1 RAP1B SBDS SDHD STAT3 STAT5B TRRAP ZBTB16
